Paper: PMC5008816
Gene lists read by software from the paper's tables and supplementary files (Rummagene). Names were converted to human gene symbols, whatever the organism studied; row order is not kept.

Column: pone.0161455.s007.docx-0-Name
Caption: was mixed with SYBER Green PCR Core Plus (Eurogentec) and 150 nM of primers (**S2 Table**)  Primer used in the study.(DOCX)  Click here for additional data file
Genes (36): AFP, ALB, APOA1, ASGR1, ATOX1, ATP7B, CLDN1, CYP3A5, CYP3A7, FBXW2, FGA, FN1, FOXA2, GAPDH, GATA4, GLUL, GSTA1, HNF4A, HSPA5, KRT7, KRT8, L1CAM, NANOG, NR1I3, NR3C2, OCLN, SLC2A1, SNAI2, SOX17, SOX2, SULT2A1, TF, TTR, UBQLN1, UGT1A1, VIM
